Gene lists read by software from the paper's tables and supplementary files (Rummagene). Names were converted to human gene symbols, whatever the organism studied; row order is not kept.

Genes (25): NOLC1, PUS7, IGF2BP3, EZH2, TOP2A, KIF2C, UBE2T, BYSL, EXO1, TTK, HENMT1, APOBEC3B, PCLAF, KIF11, KPNA2, CDC20, GTPBP4, CD55, KIF18A, SNRPB, RNASEH2A, RUVBL1, AGO2, COL5A2, PTBP3
Column: jcav12p4971.nxml--Down-regulate_RNA_binding_protein
Caption: removing batch effects and merging, a single expression data of 179 normal stomach and 10**2**  51 differentially expressed RNA binding proteinsGene IDEIF4E3RBM24FGF2ZFPM2MYEF2LIMCH1DAZ1ANGTLR3SNRPNLARP6APOBEC1RNASE4SIDT2NOVA1MYH11AZGP1PAIP2BAPOBEC2RBPMS2WIPF3HSPB8SMAD9RNASE1AFF3EXOSC7

Genes (26): LARP6, APOBEC2, TLR3, ZFPM2, MYH11, HSPB8, SNRPN, MYEF2, RBM24, AZGP1, LIMCH1, DAZ1, SMAD9, FGF2, AFF3, APOBEC1, WIPF3, RNASE4, RBPMS2, EXOSC7, NOVA1, SIDT2, RNASE1, PAIP2B, EIF4E3, ANG
Column: jcav12p4971.nxml--Unnamed_5

Paper: PMC8247375
